Gene lists read by software from the paper's tables and supplementary files (Rummagene). Names were converted to human gene symbols, whatever the organism studied; row order is not kept.

Genes (5): GFAP, HMOX1, IL10, IL6, NQO1
Column: nutrients-16-00409.nxml-Table_1-Gene

Paper: PMC10857689
